Paper: PMC3671858
Gene lists read by software from the paper's tables and supplementary files (Rummagene). Names were converted to human gene symbols, whatever the organism studied; row order is not kept.

Column: v1.xml-Table_2-Disease
Genes (5): AFF2, ATXN1, DMPK, FMR1, FXN

Column: v1.xml-Table_3-Disease
Genes (15): AFF2, AR, ATN1, ATXN1, ATXN3, ATXN7, CACNA1A, DMPK, FMR1, FXN, HTT, JPH3, PPP2R2B, TBP, TWNK

Column: v1.xml-Table_3-Gene
Genes (15): AFF2, AR, ATN1, ATXN1, ATXN2, ATXN3, ATXN7, CACNA1A, DMPK, FMR1, FXN, HTT, JPH3, PPP2R2B, TBP
